Source: Rummagene, which extracts columns of genes from supplementary tables. Genes are given as human symbols even where the study used another organism, and not in the table's order.

Genes (29): A2M, ADM2, ADRB1, ADRB2, BDNF, C5AR1, CCR8, CXCL13, CXCL2, CXCL3, CXCR1, EDNRB, F2RL3, FGF2, FOS, FPR1, FPR2, GAL, GNRHR, GPER1, GPR17, GRK5, IL6, MMP9, PF4, PTH1R, S1PR1, TEK, VIPR1
Column: Table4.xlsx-A-Table_S4A_Causal_network_of_39_immune_genes
Caption: Click here for additional data file

Genes (37): A2M, ADCYAP1R1, ADRB1, ADRB2, AGTR1, BDNF, BMP2, C5AR1, CCR8, CXCL13, CXCL2, CXCL3, CXCR1, CXCR2, EDN1, EDNRB, EGF, EGR1, F2RL3, FGF2, FOS, FPR1, GAL, GNRHR, GPER1, GPR17, GRK5, IL6, MMP9, PF4, PPBP, PTH1R, PTHLH, S1PR1, SSTR1, TEK, VIPR1
Column: Table4.xlsx-A-Unnamed_1
Caption: Click here for additional data file

Genes (39): A2M, ADCYAP1R1, ADM2, ADRB1, ADRB2, AGTR1, BDNF, BMP2, C5AR1, CCR8, CXCL13, CXCL2, CXCL3, CXCR1, CXCR2, EDN1, EDNRB, EGF, EGR1, F2RL3, FGF2, FOS, FPR1, FPR2, GAL, GNRHR, GPER1, GPR17, GRK5, IL6, MMP9, PF4, PPBP, PTH1R, PTHLH, S1PR1, SSTR1, TEK, VIPR1
Column: Table4.xlsx-B-Table_S4B_The_degree_of_39_immune_hub_genes
Caption: Click here for additional data file

Genes (10): CCR8, CXCR1, CXCR2, FPR1, FPR2, HMOX1, PPBP, PROK2, RXFP2, SPI1
Column: Table3.xlsx-A-Table_S3A_Gene-pairs_of_blue_module_weight_900
Caption: Click here for additional data file

Genes (12): C5AR1, CAMP, CCR8, CXCR2, FGR, FPR1, FPR2, PPARG, PPBP, PTGER4, SLC11A1, TLR4
Column: Table3.xlsx-A-Unnamed_1
Caption: Click here for additional data file

Genes (75): A2M, ADCY8, ADM2, ADRB1, ADRB2, AGTR1, ANGPTL1, APLN, BMP2, C6, C7, CAT, CCNA2, CNTFR, CSF3, CXCL13, CXCL3, DEFA4, EDN1, EDN3, EDNRB, EGF, EGR1, ENG, F2RL3, FABP4, FCN3, FGF10, FGF2, FGFR4, FOS, GAL, GHR, GNRHR, GPER1, GPR17, GREM1, HBEGF, HTR3C, IL13, IL20RA, IL23A, IL33R, IL6, LCN2, LIFR, MMP9, MX2, NR4A1, NRG1, PF4, PGR, PLK1, PRKCE, PRKCQ, PTH1R, PTHLH, RAC3, RXFP1, RXRG, S1PR1, SFTPA2, SHC3, SMAD6, SSTR1, TEK, TGFBR2, TGFBR3, TIE1, TNC, TNFSF11, VEGFD, VIPR1, VTN, WNT3A
Column: Table3.xlsx-B-Table_S3B_Gene-pairs_of_turquoise_module_weight_900
Caption: Click here for additional data file

Genes (78): A2M, ACVRL1, ADCY8, ADCYAP1R1, ADM2, ADRB1, ADRB2, AGTR1, ANGPT1, ANGPT4, ANGPTL4, APLN, BDNF, BIRC5, BMP2, C7, C8B, CARD11, CXCL13, CXCL2, CXCL3, DEFA3, EDN1, EDN3, EDNRB, EGF, ENG, F2RL3, FGF10, FGF11, FGF2, FGFR2, FGFR4, FOS, GPER1, GPR17, GRK5, HNF4G, HTR3A, IL11, IL13, IL20RB, IL33, IL6, INSL3, ISG15, LEFTY2, LIFR, MASP1, MMP9, MX2, NR0B1, NR4A1, NRG1, NRG3, PF4, PLAU, PLK1, PRKCE, PTH1R, PTHLH, RXFP1, RXRG, S1PR1, SELE, SFTPA1, SOCS2, SPP1, SSTR1, TEK, TGFBR2, TIE1, TNC, TSLP, VEGFD, VIPR1, WNT3A, XDH
Column: Table3.xlsx-B-Unnamed_1
Caption: Click here for additional data file

Genes (17): C5AR1, CAMP, CCR8, CXCR1, CXCR2, FGR, FPR1, FPR2, HMOX1, PPARG, PPBP, PROK2, PTGER4, RXFP2, SLC11A1, SPI1, TLR4
Column: Table3.xlsx-C-Table_S3C_Degree_of_blue_and_turquoise_modules
Caption: Click here for additional data file

Genes (107): A2M, ACVRL1, ADCY8, ADCYAP1R1, ADM2, ADRB1, ADRB2, AGTR1, ANGPT1, ANGPT4, ANGPTL1, ANGPTL4, APLN, BDNF, BIRC5, BMP2, C6, C7, C8B, CARD11, CAT, CCNA2, CNTFR, CSF3, CXCL13, CXCL2, CXCL3, DEFA3, DEFA4, EDN1, EDN3, EDNRB, EGF, EGR1, ENG, F2RL3, FABP4, FCN3, FGF10, FGF11, FGF2, FGFR2, FGFR4, FOS, GAL, GHR, GNRHR, GPER1, GPR17, GREM1, GRK5, HBEGF, HNF4G, HTR3A, HTR3C, IL11, IL13, IL20RA, IL20RB, IL23A, IL33, IL33R, IL6, INSL3, ISG15, LCN2, LEFTY2, LIFR, MASP1, MMP9, MX2, NR0B1, NR4A1, NRG1, NRG3, PF4, PGR, PLAU, PLK1, PRKCE, PRKCQ, PTH1R, PTHLH, RAC3, RXFP1, RXRG, S1PR1, SELE, SFTPA1, SFTPA2, SHC3, SMAD6, SOCS2, SPP1, SSTR1, TEK, TGFBR2, TGFBR3, TIE1, TNC, TNFSF11, TSLP, VEGFD, VIPR1, VTN, WNT3A, XDH
Column: Table3.xlsx-C-Unnamed_2
Caption: Click here for additional data file

Genes (437): A2M, ACHE, ACKR1, ACKR4, ACVRL1, ADCY8, ADCYAP1R1, ADM2, ADRB1, ADRB2, AGER, AGRP, AGT, AGTR1, AGTR2, AHNAK, ALB, AMBN, AMELX, AMH, ANGPT1, ANGPT4, ANGPTL1, ANGPTL3, ANGPTL4, ANGPTL5, ANGPTL7, ANOS1, APLN, APOBEC3B, ARTN, AVP, AVPR1B, AVPR2, AZGP1, BDNF, BIRC5, BMP15, BMP2, BMP8A, BPIFA1, BPIFA2, BPIFB2, BPIFB4, BPIFB6, BPIFC, C4BPB, C5AR1, C6, C7, C8A, C8B, C8G, CALCA, CALCB, CALCR, CALCRL, CAMP, CARD11, CARD18, CAT, CBLC, CCL1, CCL14, CCL23, CCL24, CCL25, CCL7, CCNA2, CCR8, CD1A, CD79A, CEACAM1, CEACAM8, CER1, CFB, CGA, CGB2, CGB3, CGB5, CGB7, CGB8, CHGA, CHGB, CLEC4E, CLEC4M, CLEC6A, CMA1, CMTM2, CMTM5, CNTFR, COLEC10, COLEC12, CRABP1, CRABP2, CRHR1, CRHR2, CRLF1, CRP, CSF3, CSH2, CST4, CTSG, CX3CR1, CXCL13, CXCL14, CXCL2, CXCL3, CXCR1, CXCR2, DEFA3, DEFA4, DEFA5, DEFA6, DEFB1, DEFB126, DEFB4A, DEFB4B, DES, DKK1, DUOX1, DUOX2, EDN1, EDN2, EDN3, EDNRB, EGF, EGR1, ENG, EREG, F11, F2RL3, FABP12, FABP4, FABP5, FABP7, FCGR3B, FCN1, FCN3, FGA, FGF10, FGF11, FGF19, FGF2, FGF20, FGF21, FGF3, FGF4, FGF5, FGFR2, FGFR4, FGR, FLI1, FOS, FPR1, FPR2, GAL, GALP, GALR2, GALR3, GAST, GCG, GCGR, GDF10, GDF15, GDF2, GDNF, GFAP, GH2, GHR, GHSR, GIP, GKN1, GNRH2, GNRHR, GPER1, GPR17, GREM1, GRK5, HBEGF, HMGB3, HMOX1, HNF4A, HNF4G, HOXA9, HRG, HTR1A, HTR3A, HTR3B, HTR3C, IAPP, IFNB1, IFNE, IFNK, IFNL1, IFNL2, IFNL3, IGF2, IL11, IL12RB2, IL13, IL17A, IL17C, IL17D, IL19, IL20RA, IL20RB, IL22RA1, IL22RA2, IL23A, IL31RA, IL33, IL33R, IL36A, IL36G, IL36R, IL36RN, IL37, IL3RA, IL5RA, IL6, IL7R, INHA, INHBE, INS, INSL3, INSL4, INSL6, ISG15, KCNH2, KIR3DL1, KL, KLRC2, KNG1, LBP, LCN12, LCN15, LCN2, LCN6, LCN9, LEFTY2, LEPR, LGALS4, LGR4, LHB, LHCGR, LIFR, LTBP4, MARCO, MASP1, MC2R, MC3R, MC4R, MCHR1, MCHR2, MDK, MEFV, MIA, MMP12, MMP7, MMP9, MSR1, MSTN, MTNR1A, MUC4, MUC5AC, MX2, NCR2, NDP, NLRP11, NLRP13, NLRP5, NLRP7, NLRP8, NOS1, NOX1, NOX5, NPPB, NPR1, NPR3, NPY, NR0B1, NR1H4, NR1I2, NR2E1, NR4A1, NR4A3, NR5A1, NRG1, NRG3, NTS, OBP2A, OBP2B, OGN, OLR1, OPRD1, OPRK1, OPRM1, ORM1, ORM2, OXT, PAEP, PAK3, PAK5, PCSK1, PCSK2, PDGFRL, PDIA2, PDK1, PF4, PGC, PGLYRP1, PGLYRP3, PGLYRP4, PGR, PI15, PI3, PLAU, PLK1, PLXNB3, PMCH, PNOC, PPARG, PPBP, PRKCE, PRKCG, PRKCQ, PRLH, PRLHR, PRLR, PROC, PROK2, PTGDS, PTGER4, PTH, PTH1R, PTH2, PTH2R, PTHLH, PTX3, RAC3, RAET1L, RBP2, RBP4, RCAN1, REG1A, RETN, RETNLB, RLN3, RNASE7, RXFP1, RXFP2, RXRG, S100A12, S100A2, S100A3, S100A5, S100A7, S100A7A, S100P, S1PR1, SAA1, SAA2, SCG2, SCN5A, SELE, SEMA3A, SEMA3G, SEMA4B, SEMA5A, SEMA6A, SEMA6D, SEMG1, SFTPA1, SFTPA2, SFTPD, SH2D1B, SHC3, SIGLEC11, SLAMF9, SLC11A1, SLIT2, SLURP1, SMAD6, SOCS2, SPAG11A, SPAG11B, SPI1, SPINK5, SPP1, SST, SSTR1, SSTR5, TAC1, TEK, TFR2, TGFBR2, TGFBR3, THPO, TIE1, TLR4, TLR8, TMPRSS6, TMSB15A, TNC, TNFRSF17, TNFRSF18, TNFRSF21, TNFRSF25, TNFSF11, TPSB2, TRAIP, TRIM15, TRIM49, TRIM58, TRIM67, TRIM71, TRIM9, TRPV2, TSHR, TSLP, TUBB3, UBD, UCHL1, UCN2, UCN3, UMODL1, VEGFD, VGF, VIPR1, VTN, WDR62, WFDC2, WNT3A, XDH, ZBTB16, ZC3HAV1L
Column: Table1.xlsx-Sheet1-Table_S1_Differential_Immune_genes_of_LUAD_samples
Caption: Click here for additional data file

Paper: PMC9124834
